Paper: PMC5003735
Gene lists read by software from the paper's tables and supplementary files (Rummagene). Names were converted to human gene symbols, whatever the organism studied; row order is not kept.

Column: v1.xml-Table_5-Gene
Genes (6): TGFBR2 TRAF1 CREBBP TBX1 PTGIS TGFBR1
